Gene lists read by software from the paper's tables and supplementary files (Rummagene). Names were converted to human gene symbols, whatever the organism studied; row order is not kept.

Genes (16): FAU, HTR1E, RPS15, RPS16, RPS17, RPS18, RPS19, RPS20, RPS21, RPS23, RPS24, RPS25, RPS26, RPS27, RPS28, RPS29
Column: SC-016-D5SC02837J-s001.pdf-6-Unnamed_0

Paper: PMC12211229
